Gene lists read by software from the paper's tables and supplementary files (Rummagene). Names were converted to human gene symbols, whatever the organism studied; row order is not kept.

Genes (19): ARID2 CCND1 CTNNA1 CTNNB1 DICER1 EZH2 FAT1 FGFR3 FH KRAS MUTYH NF1 PIK3R1 PPP2R1A PTEN SMAD2 SOS1 SOX10 TNFRSF14
Column: mmc1.docx-1-Biomarker; mmc1.docx-2-Biomarker

Paper: PMC12508858
